Paper: PMC4039110
Gene lists read by software from the paper's tables and supplementary files (Rummagene). Names were converted to human gene symbols, whatever the organism studied; row order is not kept.

Column: oncotarget-05-1793-s002.xlsx-Genes_modulated_by_JMJD1A_siRNA-Unnamed_3
Caption: of genes, but up-regulated the expression of 0.67% (280 probes/41717 probes) of genes (Supplementary **Table S1**)
Genes (330): ABHD18, ABHD5, ACBD3, ADGRL2, AFF4, AGPS, AIRIM, AK7, AKR1C1, ALG10B, ALG13, AMMECR1, ANKRD13C, ANKRD36, ANTXR2, AP1AR, AP3B2, ARHGAP26, ARHGAP5, ARL6, ARMC1, ASCC3, ATF1, ATP6V1A, B3GALT2, BAALC, BBX, BICD1, BMP2K, BPNT2, BRMS1L, BROX, BTRC, C11orf58, C19orf12, C21orf58, C3orf38, CAMSAP2, CBX6, CCDC50, CCDC71L, CCNG2, CDADC1, CDC42EP3, CDK17, CEP104, CEP19, CHIC1, CHRM1, CIAO1, CIP2A, CISD2, COG6, COPS8, CORO2A, CPEB3, CPSF6, CRACD, CREBL2, CSGALNACT2, CYLD, DBT, DCP2, DDHD2, DENND1B, DENND5B, DEPDC1, DESI2, DLAT, DOK3, EGR1, EIF2AK4, ELOVL4, ENOPH1, EPS15, ERC1, ESD, EXOC5, FAIM, FAM222A, FANCF, FGD4, FGFBP3, FMR1, GALNT1, GID4, GK, GLCE, GNPNAT1, GOLIM4, GOLT1B, GON7, GPR155, GRB2, GRIA4, GRK3, GSTCD, GUF1, HEATR1, HECTD2, HIVEP3, HNRNPL, HOOK3, HSD17B12, HTR2B, HYCC1, HYCC2, IDE, IGFBP5, IKBIP, IKZF4, INPP5A, ITGB1, KALRN, KAT2B, KATNAL2, KBTBD6, KCTD9, KDM3A, KIF3A, KPNA5, LAMP2, LARP6, LCORL, LDLRAD4, LEAP2, LIFR, LIN7C, LMLN, LRP12, LRRC8B, LURAP1L, LYRM2, MAB21L2, MAFF, MAGI2, MAGOHB, MAN1A2, MAN1C1, MAP4K3, MAP9, MARK3, MED6, MID1, MIGA1, MINDY2, MINPP1, MMAB, MMP16, MORC3, MOSMO, MRC1, MRPL50, MT-ND6, MT1X, MT2A, MTF2, MTFMT, MTX3, MYB, NAA50, NAB1, NASP, NDST1, NEDD4, NFYA, NHLRC3, NIPA1, NLRC5, NOC2L, NOL4, NOP9, NSD1, NSUN3, NT5E, NUDT12, NUP58, OCRL, ODC1, OGFRL1, OTUD6B, PAFAH1B2, PAQR9, PARD6B, PCBP2, PDCL, PDE4B, PDK3, PDZD8, PER2, PEX5L, PGM2, PHF20L1, PIF1, PIGK, PITPNA, PLAA, PLCB1, PMEPA1, PNO1, PPA2, PPM1A, PPP4R3B, PRTG, PRXL2A, PTEN, PTK2, PTPN2, PTPN4, PTPRR, PXMP4, RAB11FIP1, RAB11FIP2, RAB23, RAB27B, RAB39B, RAB3C, RANBP2, RASEF, RB1CC1, RBL2, RD3, REEP5, RET, REV3L, RFC3, RGS4, RHOBTB1, RHOQ, RIMS2, RND3, RNF149, RNF170, RNF207, ROBO1, ROR1, RP2, RPE, RPL7L1, RUFY2, RYK, SCN3A, SEC24A, SEMA6D, SETD7, SGCB, SH2B3, SH3YL1, SLC35A3, SLC35D3, SLC35F5, SLC39A3, SLC44A1, SMIM15, SNX21, SOS2, SOSTDC1, SOWAHA, SPOPL, SRI, SRSF7, SSH1, SSU72, ST6GALNAC3, STAM, STAU2, STK26, STOM, STRADB, STRBP, STRN3, STX6, SYN2, SYT4, TAOK1, TBL1XR1, TBPL1, TCF4, TECPR2, TGFBR1, THUMPD1, TM7SF3, TMEFF2, TMEM38B, TMTC1, TMX3, TNPO1, TNRC6A, TNRC6B, TRAPPC6B, TTC3, TTC39C, TTL, UBE2G2, UBE2I, UBE2W, UBR1, UBXN8, UFM1, UNKL, USP32, USP45, VOPP1, VPS36, VPS4B, VSIG10, WASF3, WWC2, XIAP, XRN1, ZBTB41, ZDHHC21, ZFHX3, ZNF100, ZNF101, ZNF138, ZNF148, ZNF254, ZNF268, ZNF273, ZNF280B, ZNF280D, ZNF281, ZNF367, ZNF430, ZNF468, ZNF678, ZNF680, ZNF880, ZNF91

Column: oncotarget-05-1793-s002.xlsx-Genes_modulated_by_N-Myc_siRNA-Unnamed_3
Caption: of genes, but up-regulated the expression of 0.67% (280 probes/41717 probes) of genes (Supplementary **Table S1**)
Genes (516): AAK1, ABAT, ABCD1, ABHD4, ABHD5, ACSL4, ACSS2, ADAT2, ADGRA3, ADGRG2, ADISSP, AK4, AKAP4, ALDH18A1, ALDH5A1, AMY2A, ANAPC1, ANKRD30BL, ANO10, ANO3, APLNR, APOBEC3B, APOBEC3F, ARHGAP18, ARHGAP26, ARHGEF28, ARHGEF40, ARL9, ARMC9, ARSA, ASL, ATL3, ATOSB, ATP2B4, ATP6V1G2, B3GNT9, BAALC, BAG2, BAG6, BCL11A, BDKRB1, BID, BOD1, C11orf71, C5, C7, CAB39L, CACNB3, CAPN1, CAPN5, CAPN6, CARF, CASP9, CAVIN4, CBX6, CCDC125, CCDC86, CCDC88C, CCR10, CD2AP, CD55, CD68, CD9, CDK11B, CDK19, CDKN1A, CELF3, CEMIP2, CFLAR, CHEK2, CHRFAM7A, CHRM1, CHST11, CKS1B, CLIP3, CMSS1, CNNM1, COQ8A, CORO2B, COTL1, CPEB3, CPNE7, CPT1A, CRAT, CROT, CTBS, CTH, CTSO, CYSLTR2, DBH, DCAF4, DCN, DCX, DDAH2, DDN, DDX10, DDX21, DENND1B, DENND5B, DENR, DEPTOR, DGKB, DHRS1, DHX33, DHX37, DIMT1, DKC1, DKK3, DNAAF19, DNAAF9, DNALI1, DNASE1L1, DPP6, DSEL, DUSP6, E2F5, EBNA1BP2, EDEM1, EGR1, EHHADH, EIF5B, ENAH, ENTPD3, ENTR1, EPB41L5, EPCAM, ERC1, EXOSC5, F10, FABP5, FAM216A, FAM90A7, FAXDC2, FGF2, FIG4, FJX1, FKBP4, FNDC3A, FNDC5, FSHR, FZD5, FZD6, GAB2, GABRA4, GALNT14, GARNL3, GBA2, GDPD5, GEMIN4, GEMIN5, GJD2, GLB1L, GLB1L2, GLCE, GNG11, GNG3, GNL3, GPATCH4, GPC6, GPR137C, GPR155, GPR162, GPR22, GSTO1, GTPBP2, H2BC21, H3C6, H4C14, HEATR5A, HGSNAT, HK2, HLA-DQA2, HLA-DRA, HMGCL, HMGN5, HOMER1, HOXC8, HRH3, HTATIP2, HTR2B, HTR3A, IDNK, IFI27L2, IFI30, IFI35, ILK, IMP4, IPO4, IQGAP3, IRF6, IRF9, ISLR, ITGA11, ITGA4, JUP, KAT2A, KAT2B, KBTBD3, KCNIP4, KCTD21, KDM5B, KDSR, KIAA0825, KIF2A, KIF5A, KITLG, KLF12, KLF15, KLHDC1, KLHDC8B, KLHL21, KLHL42, L1CAM, L3HYPDH, LDB2, LGALS1, LMF2, LPAR3, LPCAT1, LRRC58, LSP1, LTA4H, LTK, LURAP1L, LY6G6C, LYAR, LYST, MAGED2, MAP6D1, MAPK8IP1, MAT2B, MCHR1, MDGA1, MFSD2A, MFSD6, MIGA1, MINDY2, MITF, MLKL, MMP15, MPIG6B, MPV17L, MRE11, MRM1, MRTO4, MT1F, MT1G, MT1X, MT2A, MTAP, MTHFD1L, MTHFD2, MTMR7, MYB, MYBBP1A, MYC, NAA15, NACAD, NAGK, NAMPT, NAT10, NBPF6, NDUFAF2, NEDD4, NICN1, NIPSNAP3A, NKAIN1, NLE1, NME2, NOC3L, NOL10, NOL6, NOLC1, NOP14, NOP16, NOP56, NPC2, NPM1, NPR2, NR1D1, NT5DC3, NT5E, NTNG1, NTRK1, NUFIP1, NUP54, OCRL, OGDHL, OLFML3, OPTN, OR2J2, OR2L8, OR2T5, OR8B8, P2RX5, PAK1IP1, PARM1, PARP16, PCBP3, PCBP4, PCDHA10, PCDHB14, PCDHB15, PCDHB6, PCDHB7, PCDHB8, PCGF6, PDCD4, PDE1C, PDGFRL, PDZRN3, PFN4, PGF, PIGW, PLCD4, PLD6, PLEKHA2, PLEKHG2, PLK2, PLPP4, PLXNA2, PLXNA3, PLXNB3, PNO1, PNPT1, POLG2, POLR1B, POLR1C, POLR1E, POLR1G, POLR3B, POLR3G, POPDC2, PPARGC1A, PPP1R13B, PPP2R5B, PPRC1, PPTC7, PRNP, PROKR1, PRSS12, PRSS8, PRUNE2, PSAT1, PSMG1, PTPRR, PUM3, PUS1, PUS7, PWP2, PXMP4, PYCR1, QTRT2, RAB29, RABEPK, RABL2A, RALGPS1, RASL10B, RAVER2, RBKS, RCL1, RDH10, RENBP, REXO2, RGS9, RHOC, RIMBP2, RINT1, RNASEL, RNF138, RNF19A, RP2, RPL22L1, RPL27A, RPP40, RRAS, RRP12, RRP9, RRS1, RUFY2, S100A10, S100A16, S100A3, S100B, SCN3A, SCN9A, SCUBE1, SDC1, SECISBP2, SEMA3A, SEMA3E, SERINC5, SERPINB8, SERTAD4, SESN3, SFXN5, SGCB, SGCZ, SGPP2, SGSH, SHC1, SLC12A6, SLC16A1, SLC16A9, SLC18A1, SLC18A2, SLC18A3, SLC19A2, SLC25A30, SLC25A33, SLC26A11, SLC27A6, SLC35D2, SLC35F2, SLC36A1, SLC38A11, SLC39A8, SLC41A2, SLC44A2, SLC46A3, SLC66A3, SLC6A15, SLC6A19, SLC6A2, SLC6A9, SLC7A11, SLC7A2, SLC7A5, SLC9B1, SLCO4A1, SMIM14, SMPD1, SNX24, SPRY1, STAT2, STBD1, STC2, STK40, STRADB, STRC, STXBP5, STYX, SUSD1, SUSD4, SYT11, SYT5, TAF4B, TAP2, TAPBPL, TAX1BP3, TCP11L2, TCTA, TDG, TDRD1, TECPR2, TENM4, TFAP4, TGFB1, TGFB1I1, TGIF1, TGIF2, TGIF2LX, TGM2, TMBIM1, TMEFF1, TMEM130, TMEM219, TMEM231, TMEM38B, TMEM45A, TMEM45B, TOM1L2, TOP1MT, TP53I3, TP53INP1, TP53INP2, TRAPPC14, TRIB1, TRIM36, TSEN2, TSPAN31, TSPAN8, TSPY1, TXLNG, TXNDC12, UBE2E1, UBE2E2, UBN1, UFL1, URB2, UTP20, UTP25, UXS1, VCAN, VCPKMT, VTN, WASHC3, WDR12, WDR3, WDR35, WDR45, WDR46, WDR47, XIAP, XRN1, XYLB, ZBED8, ZBTB18, ZBTB38, ZBTB4, ZDHHC12, ZDHHC21, ZFP90, ZNF610, ZNF792, ZSWIM8
